Gene lists read by software from the paper's tables and supplementary files (Rummagene). Names were converted to human gene symbols, whatever the organism studied; row order is not kept.

Genes (113): NDUFA10 XPNPEP1 CST7 C1QL1 ATP5F1D TAS2R5 NDUFA7 SDHB UBTF APRT RPS6 NT5E NDUFA2 ATP6V1H OR6F1 TNF UQCR11 TAS2R4 ATP4A IL10RA NDUFB3 NME6 NME7 ATP5PO AK4 NME3 NME4 IL6ST CTSC IL10RB OR2T1 OR2T33 AK7 ATP5MC2 OR10G8 NME5 AK2 LHPP RPS10 OR2J3 CLEC7A AARS1 ATP6V0A1 ENTPD1 OR2D2 ENTPD3 NUCLEOLIN TNFRSF1A NDUFS8 NPM1 IL1B TAS2R50 RPL5 RPS17 RPS5 NT5C ENTPD2 NME1 AK5 RPL21 RPL23A SLC6A6 PNP RPL7 ATP6V0B OR11H1 RMDN3 UQCRB ATP5PD CSF1R NDUFS7 OR52M1 ATP5MG C1QTNF7 TAS2R14 NDUFB10 NDUFB7 COX7C OR2L13 OR52H1 TAS2R10 COX7A2L RPS3A TOMM40 OR52L1 PRUNE1 ZFP69 POLR3B TLR7 RPL26 NPM3 ATP2B4 C3AR1 RPL22 HPRT1 ATP2B3 OR51E1 RPL27 CTSS RPL31 DGUOK CXCL8 IL6 AK1 TLR4 RPS13 IL10 SLC25A31 RPS16 CSF3R ADA RPL30 TAS2R13
Column: fneur-08-00089.nxml--Gene
Caption: restricted to OR2T33 and OR4F4 (p < 0.001 and p < 0.05, respectively) (Table **8**)  mRNA expression levels of genes encoding olfactory receptors (ORs) and taste receptors (TASRs) in MA (n = 12), DLB (n = 9), and rpDLB (n = 4)ORsOR2D2OR2J3OR2L13OR2T1OR2T33OR4F4OR6F1OR10G8OR11H1OR51E1OR52H1OR52L1OR52M1TASRTAS2R4TAS2R5TAS2R10TAS2R13TAS2R14TAS2R50

Genes (19): OR2L13 OR52L1 OR2J3 TAS2R10 OR52H1 OR10G8 OR52M1 OR2D2 OR6F1 OR51E1 SRSF10 OR2T33 TAS2R4 TAS2R14 TAS2R50 TAS2R13 TAS2R5 OR11H1 OR2T1
Column: fneur-08-00089.nxml--Probes

Genes (15): RPL26 RPL23A RPL27 RPS13 RPS16 RPS10 RPL7 RPL31 RPS5 RPS17 RPS6 RPL22 RPS20 RPL21 RPL30
Column: fneur-08-00089.nxml--Unnamed_0

Paper: PMC5346561
